Paper: PMC6434249
Gene lists read by software from the paper's tables and supplementary files (Rummagene). Names were converted to human gene symbols, whatever the organism studied; row order is not kept.

Column: etm-17-04-3041.nxml--Gene
Caption: csLncRPs were acquired, among which the top 14 pathways were selected as shown in **Table III**  The diagram of the top 14 csLncRPsBMS1RCL1POP1MDN1WDR75UTP15HEATR1WDR43LSG1RPS6RPS27RPS25RPS3A
Genes (6): HENMT1 NME7 MAGEH1 LRRC56 SLC27A5 MRPL53

Column: etm-17-04-3041.nxml--matched_gene
Caption: csLncRPs were acquired, among which the top 14 pathways were selected as shown in **Table III**  The diagram of the top 14 csLncRPsBMS1RCL1POP1MDN1WDR75UTP15HEATR1WDR43LSG1RPS6RPS27RPS25RPS3A
Genes (13): HEATR1 MDN1 RPS3A LSG1 RPS6 UTP15 WDR43 RPS27 WDR75 RCL1 RPS25 BMS1 POP1
